Paper: PMC10121712 (part 33 of 38)
Source: Rummagene, which extracts columns of genes from supplementary tables. Genes are given as human symbols even where the study used another organism, and not in the table's order.

Column: 41467_2023_37437_MOESM16_ESM.xlsx-c_APOE_geneOverlaps-EN_OPC
Caption: patterns of shared dysregulated genes across cell types (Supplementary Fig. 5 and Supplementary Datasets **13**)  Supplementary Dataset 13
Genes (18): ARF1 ARPC5L BCAS3 CERS5 CFL1 CNTN1 EIF4A1 EIF5A ELL2 FMNL3 GPX4 KCTD8 KIRREL1 MAPRE3 PTMA RTN4RL2 SYNE1 TIMP1

Column: 41467_2023_37437_MOESM16_ESM.xlsx-c_APOE_geneOverlaps-Mic_OPC
Caption: patterns of shared dysregulated genes across cell types (Supplementary Fig. 5 and Supplementary Datasets **13**)  Supplementary Dataset 13
Genes (13): CCND1 CCND3 CEND1 CTU1 LYRM4 MPDU1 NLRP1 PLPP5 SAE1 SCAMP3 SF3B5 TRIM44 VPS25

Column: 41467_2023_37437_MOESM16_ESM.xlsx-c_APOE_geneOverlaps-Mic_EN
Caption: patterns of shared dysregulated genes across cell types (Supplementary Fig. 5 and Supplementary Datasets **13**)  Supplementary Dataset 13
Genes (10): ARMH1 CACNA2D3 DLG2 FRMD4A ID2 MCCC2 PLBD2 PPP2R2B TRERF1 TSPAN17

Column: 41467_2023_37437_MOESM16_ESM.xlsx-c_APOE_geneOverlaps-Astro_OPC
Caption: patterns of shared dysregulated genes across cell types (Supplementary Fig. 5 and Supplementary Datasets **13**)  Supplementary Dataset 13
Genes (23): B4GALT3 C1GALT1C1 DPM2 FABP5 FAM50B GPAA1 HIF3A JTB KDELR1 NCBP2AS2 PPP1CA RHOC RPL10A RPS6KL1 SDHAF1 SELENOM SHISA9 SLC25A18 SLC25A6 SSR3 TMEM54 TUBB2B UQCC4

Column: 41467_2023_37437_MOESM16_ESM.xlsx-c_APOE_geneOverlaps-Astro_EN
Caption: patterns of shared dysregulated genes across cell types (Supplementary Fig. 5 and Supplementary Datasets **13**)  Supplementary Dataset 13
Genes (7): FSTL3 HLA-C HMGA1 MAP1S PIAS1 RAPGEF5 ST8SIA1

Column: 41467_2023_37437_MOESM16_ESM.xlsx-c_APOE_geneOverlaps-Astro_Mic
Caption: patterns of shared dysregulated genes across cell types (Supplementary Fig. 5 and Supplementary Datasets **13**)  Supplementary Dataset 13
Genes (6): CD151 FUCA2 HSPA5 MANF RNF126 SURF4

Column: 41467_2023_37437_MOESM16_ESM.xlsx-c_APOE_geneOverlaps-OPC
Caption: patterns of shared dysregulated genes across cell types (Supplementary Fig. 5 and Supplementary Datasets **13**)  Supplementary Dataset 13
Genes (346): ABHD17A ACTG1 ADAMTS1 ADAMTS9 ADGRA1 AEBP2 AEN AKR7A2 ALG1 ALKBH7 AMZ1 ANKRD49 ANXA5 AP1S2 AP2S1 APEH APH1A APOO APP ARFGAP2 ARHGDIA ARL4C ATMIN ATN1 ATOX1 ATP5IF1 ATP5MC2 ATP5MJ ATP6V1F B3GNT7 BAX BAZ2B BCAP29 BCAP31 BCAS2 BCAT1 BCL7B BEX5 BGN BIRC6 BNIP2 BRD3OS BRK1 BSG C19orf53 C1orf122 C1orf35 C3orf70 CALU CANT1 CAP1 CBLL1 CBX3 CCDC191 CCDC85B CCDC97 CCNB1IP1 CCND2 CDC42SE1 CEBPB CHCHD1 CHCHD10 CHMP7 CISD1 CISD2 CLTB CMTM6 CNOT11 CNTNAP2 COASY COL15A1 COMMD6 COMMD9 COPE COPS3 COQ10B COX5B COX7C CRELD2 CRISPLD2 CTC1 CTDP1 CTHRC1 CXADR CYCS DBI DDR1 DDT DDX39A DERL2 DIPK1B DNAJB11 DNAJC8 DPY19L1 DRAP1 DYNLRB1 ECHS1 EI24 EID2 EIF4H ENOPH1 EOGT EPC2 ETNK2 F12 F8A1 FAHD1 FAM174C FAM221A FAM32A FCGRT FEM1C FIS1 FJX1 FLOT1 FMNL2 FNDC4 FNIP2 FRS3 G6PC3 GADD45GIP1 GALNT7 GAPDH GHITM GLCE GLRX5 GNAI2 GNB2 GOLGA5 GOLGA7 GPM6A GSG1L GSTK1 H2AX HARS1 HNRNPA0 HNRNPH2 HSD17B10 HYAL2 IER5L IK IL1RAP INTS15 ISCA2 ISG15 ITGA4 ITPA JOSD2 JPT1 JUN KANK4 KBTBD6 KIF1B KLHL4 KPNA2 KXD1 LAMTOR4 LAPTM4B LIPE LRATD1 LRFN4 LRRC8B LSM10 LSM12 LSM2 LSM4 LSM7 LUZP2 LYST LZTS2 MAD2L2 MAGEF1 MAP2K2 MCRIP1 MFAP3 MICOS13 MIEN1 MMP16 MOB4 MORF4L1 MPC2 MRPL47 MRPS34 MRPS7 MSI2 MYG1 MYRIP NALF2 NCAPH2 NDUFA6 NDUFA8 NDUFAF3 NDUFB10 NDUFS6 NHERF1 NIP7 NME9 NOLC1 NT5C3B NT5DC2 NTMT1 NUDT22 OLA1 OXLD1 PAFAH1B3 PARK7 PCDH11X PCDH17 PDAP1 PDK2 PDZD2 PEG10 PEX11B PFKL PFN1 PGAP4 PGLS PHPT1 PI4KB PIGV PIN1 PKN1 PLAA PLLP PMP2 PNPLA6 PNRC2 POLR2J POLR2K POMGNT2 POP4 POP7 PPM1B PPP4C PPP6C PRAF2 PRDX5 PREB PRKAA1 PRMT6 PRRX1 PSMA4 PTPRZ1 RAB3C RAD23A RAP1A RBP1 RELL1 RERE RFK RHBDD2 RHBDD3 RHOB RNF167 RNF180 RPL23 RPL32 RPL4 RPL5 RPL7A RPS14 RPS15 RPS15A RPS2 RPS6 RPS9 RTL8C RUBCNL S100A13 SALL1 SBDS SCAF1 SCAND1 SCN7A SEC11A SELENOV SEMA5A SERF2 SERPINB8 SH3BGRL3 SIRT2 SIRT6 SLC35A4 SMARCD1 SMG7 SMIM29 SMOC1 SNRPD2 SNU13 SOX6 SPNS1 SSBP4 SSRP1 STUB1 SZRD1 TBC1D7 TCEAL5 THAP12 TIMM13 TLCD1 TMA16 TMEM108 TMEM138 TMEM177 TMEM222 TMEM237 TOR2A TP53 TPI1 TRAPPC3 TRAPPC4 TRIAP1 TRIM35 TRIM47 TRMT112 TSHZ2 TUBA1A TUBB TUBB2A TUBB4B TXNDC12 U2AF2 UBE2M UBXN1 UCK1 UHRF2 UQCC2 UQCRQ UTP3 VAMP5 VBP1 VCP VPS28 VPS51 VWA1 WWOX XRCC6 ZEB1 ZEB2 ZFAND2A ZHX2 ZNF154 ZNF280C ZNF469 ZSWIM6 ZW10

Column: 41467_2023_37437_MOESM16_ESM.xlsx-c_APOE_geneOverlaps-Oligo
Caption: patterns of shared dysregulated genes across cell types (Supplementary Fig. 5 and Supplementary Datasets **13**)  Supplementary Dataset 13
Genes (24): ATP2B3 CAV2 CENPA DTX3L DUSP14 ETNPPL FANCE JAG2 JUNB LHFPL3 NBPF14 NCAN NPM2 PARS2 PIM1 RAB3IL1 RBM39 RCC1 SLC50A1 SLC61A1 TIAL1 TOX2 WIF1 ZDHHC23

Column: 41467_2023_37437_MOESM16_ESM.xlsx-c_APOE_geneOverlaps-IN
Caption: patterns of shared dysregulated genes across cell types (Supplementary Fig. 5 and Supplementary Datasets **13**)  Supplementary Dataset 13
Genes (15): CACNA1A CAMKMT CHD7 CHRM3 CNR1 FAIM2 FAT4 GALNTL6 GRM7 LINGO2 MCTP2 PPP1R1C PTH2R RIMS2 TF

Column: 41467_2023_37437_MOESM16_ESM.xlsx-c_APOE_geneOverlaps-EN
Caption: patterns of shared dysregulated genes across cell types (Supplementary Fig. 5 and Supplementary Datasets **13**)  Supplementary Dataset 13
Genes (663): ABCA2 ABCA7 ABHD12B ACOT11 ACP6 ACSS3 ACTB ACTR3B ADAM12 ADAM15 ADAM22 ADAM23 ADAMTS2 ADAMTS3 ADD3 ADGRB1 ADGRB2 ADGRL1 ADGRL3 ADK ADRA1B AFDN AFMID AGFG1 AHDC1 ALDH1A1 ALDH1A2 AMN1 ANKH ANKMY2 ANKRD12 ANKRD27 ANKS1B ANO4 ANO5 ANOS1 ANTKMT ANXA6 AP2A2 APH1B APTX ARC ARFGEF2 ARHGAP18 ARHGEF11 ARHGEF12 ARHGEF3 ARHGEF6 ARMC9 ARPP19 ASPH ASXL3 ATCAY ATG4C ATG5 ATP5F1B ATPAF2 ATXN7L1 ATXN7L3 B4GALNT3 BAHD1 BASP1 BCL2L13 BICC1 BICRAL BIN1 BMAL1 BRINP2 BRIP1 BRSK2 BTBD19 C2CD4C C8orf34 CA13 CA3 CACNA1E CACNA1I CACNB1 CACNB2 CACNG8 CADPS2 CALM1 CAPS2 CARM1 CCDC85A CCDC91 CD36 CDHR3 CDIP1 CDKL1 CDKN1A CELF4 CELF5 CEP126 CEP128 CHD3 CHD5 CHI3L1 CHST11 CIT CLASP2 CLCN7 CLIC5 CLSTN2 CLTA CMIP CNKSR2 CNKSR3 CNNM2 CNTLN CNTNAP4 COG2 COG5 COL16A1 COL26A1 COL5A3 COLGALT2 CPNE5 CPNE6 CPNE8 CRACDL CRB1 CRIP2 CRISPLD1 CRPPA CRYL1 CSMD1 CSRNP1 CTDSPL CTIF CTNNA2 CTNNA3 CTNND2 CTSF CXXC4 CXXC5 CYP46A1 DCAF6 DCLK1 DCX DENND1A DENND5A DERA DGKZ DHRSX DISP3 DIXDC1 DLGAP1 DNA2 DNAH7 DNAJB5 DNMT3A DOC2B DOK6 DOT1L DPF3 DPT DRC8 DTNB EEF1A1 EEF1A2 EFHD2 EFNA3 EFR3B EGR3 EIF1 ELMOD3 ELOB ELOVL4 ENO1 ENTREP2 EPB41 EPHX4 EPN2 ESR2 ESRRG ESYT2 ETS2 EVI5 FAM13C FAM184A FAU FBXO17 FGD4 FGF12 FGF14 FGFR1 FIGN FLRT2 FMN1 FNBP1L FOXJ2 FZD3 GAB1 GABRA3 GABRA5 GABRB1 GABRB2 GABRG2 GABRG3 GALNT14 GALNT17 GARNL3 GATAD2B GATB GFRA1 GHR GMDS GNG4 GNG7 GPR153 GPR155 GPR158 GPR3 GPR68 GPRIN1 GRAMD1B GREM2 GRIA1 GRIA2 GRIA3 GRID2IP GRIK2 GRIK3 GRIN1 GRIN2B GRIP2 GRK3 GRM3 GRM4 GRM5 GTF3C1 GUK1 H3-3B H6PD HAGHL HDGFL3 HEATR4 HECTD2 HERC4 HGF HIC2 HIPK2 HMGCLL1 HMGN5 HNRNPLL HPCAL4 HRH1 HRK HS3ST2 HS3ST4 HSP90AB1 HSPG2 HTR1E ICAM5 IFT88 IGF1R IGSF21 IGSF22 IGSF9B IL17RC IL1RAPL1 IL1RAPL2 IL34 INPP4B INTS6L IP6K1 IQSEC3 ITGA9 ITPR1 ITPR2 ITPRIP JDP2 JUND KANSL1 KATNAL2 KCNC3 KCNK2 KCNK6 KCNMA1 KCNQ2 KCNT2 KDM2B KDM5C KDM6B KDM7A KIAA0513 KIAA1671 KIF1A KITLG KLF10 KLF12 KLKB1 KREMEN1 KSR2 KYAT1 LAMA2 LAMB3 LIN7A LMO3 LNX1 LRBA LRCH1 LRFN2 LRRC7 LRRFIP1 LRRK1 LRRTM4 LSM11 LSS LTBP4 LURAP1 LURAP1L MAFK MAMDC2 MAN1C1 MAP1LC3A MAP2K6 MAP3K5 MAP7 MARK1 MAST1 MAST3 MAST4 MBNL1 MCCC1 MCRIP2 MED12L MEF2C MEGF11 MEIS3 MFSD11 MGAT3 MGRN1 MIA2 MIDN MIPEP MKNK1 MKNK2 MLEC MLLT10 MMP17 MPHOSPH9 MPRIP MROH1 MRPS18C MRTFB MTERF1 MXD1 MYH9 MYO9B NAALAD2 NAIP NAPA NAPEPLD NAV3 NBAS NBEA NBPF11 NCDN NCEH1 NDUFS2 NECAB1 NEGR1 NEURL1 NHS NIM1K NLK NME5 NMNAT2 NNT NPIPB5 NPTXR NR6A1 NRIP3 NRSN1 NRXN3 NSF NSG1 NSMCE2 NUDT3 NUMB OLFM2 OLFM3 OPCML OR2L5 OSBPL10 OSBPL1A OSBPL3 OSTF1 OXNAD1 OXR1 P2RX6 P4HA2 PABPC4 PAK1 PALLD PAPSS1 PCBP3 PCCA PCDH7 PCSK2 PDE1A PDE2A PDE4A PDE4DIP PDGFB PDS5B PDXDC1 PEBP1 PFDN2 PFKM PHACTR1 PHF14 PHF24 PHLDB1 PICALM PIM3 PIP5K1B PIP5K1C PIR PLAGL1 PLEKHA1 PLEKHA5 PLEKHM2 PLK3 PLPPR3 PMEPA1 PPDPF PPFIBP1 PPP1R13B PPP1R14C PPP1R15A PPP1R16B PPP1R21 PPP2R1B PPP3CA PRDX1 PRELID1 PRELID2 PRELID3A PRKAB2 PRKACA PRKAR2B PRKD1 PRUNE2 PSD3 PSMB2 PTGR1 PTPN1 PTPN14 PTPN2 PTPRF PTPRM PTPRN PURG PXYLP1 R3HDM1 R3HDM4 RAB15 RAB37 RAB40C RABGAP1 RAD51B RAD9A RAP1GAP RASA1 RASAL2 RASGEF1C RASGRF2 RASGRP1 RBFOX1 RBM14-RBM4 RELB RERG RETREG2 RFX8 RGS4 RHCG RHEB RHOA RIPOR2 RNF115 RNF170 ROBO1 RORA RPE RPN1 RPS6KA2 RPS6KA3 RRAD RRAS2 RSPO3 RSRP1 RTN1 RUNX1T1 RYBP RYR3 SAMD4A SAMD4B SAP30L SASH1 SBF1 SCN8A SDC3 SDCCAG8 SDK1 SEC14L5 SEC61B SELENOW SEMA6D SERINC3 SERPINI1 SERTAD2 SESN1 SET SFMBT2 SGMS1 SHANK1 SIK2 SIRAL2 SLA SLC10A7 SLC17A7 SLC24A2 SLC24A3 SLC25A22 SLC25A26 SLC2A3 SLC35E3 SLC38A11 SLC4A10 SLC6A17 SLC6A8 SLC7A5 SLC8A1 SLCO2A1 SLCO4C1 SLIT2 SLITRK5 SMARCA2 SMARCA4 SMG6 SMIM17 SMPD3 SMURF1 SMYD3 SNAP25 SNCA SNRPN SNTG1 SNX29 SNX32 SORBS2 SORCS3 SORL1 SOX4 SPATA2L SPNS2 SPRY2 SREBF2 SRGAP1 SRRM3 SSR1 STARD9 STAT4 STK32C STK38 STK40 STMN4 STX1A STX1B STYK1 SUCLG2 SULT1A1 SUMO3 SUPT5H SYN1 SYN2 SYT12 TADA2A TAF13 TAGLN3 TAMALIN TAMM41 TANGO6 TAPBP TBC1D25 TBL1XR1 TEF TENM4 TESC TESK1 TESPA1 TET3 TGFBR3 TJP1 TLE3 TLN2 TM7SF3 TMEM120B TMEM131L TMEM132D TMEM143 TMEM192 TMEM232 TMEM233 TMEM268 TMEM63B TNRC6A TOLLIP TOP6BL TP53I11 TPCN1 TPK1 TRHDE TRIM14 TSEN15 TSPAN2 TTC21A TTC6 TTN TWIST2 TYRO3 TYW1 UBA3 UBASH3B UBE2Q1 UBE3D UCHL1 UCHL3 UGGT2 UGP2 UNC5B UNC80 USH2A USP33 USP35 USP45 USP46 VGF VPS9D1 VSIG10 VSTM2L WDR25 WIPF3 WWC2 XKR4 XKR6 XPNPEP1 XYLT1 YIPF7 YJEFN3 YPEL1 YWHAE YWHAG ZBTB16 ZFYVE21 ZMIZ1 ZNF248 ZNF385B ZNF407 ZNF692

Column: 41467_2023_37437_MOESM16_ESM.xlsx-c_APOE_geneOverlaps-Mic
Caption: patterns of shared dysregulated genes across cell types (Supplementary Fig. 5 and Supplementary Datasets **13**)  Supplementary Dataset 13
Genes (284): ABCC4 ABCF1 ABLIM1 ACTR1B ADAMTS17 ADARB2 ADGRB3 AGO3 ALDH18A1 AMMECR1L ANKRD17 APBA3 ARHGEF10L ARL8B ASAP1 ASCC3 ASL ATP6V0D1 BACH2 BCL2L1 BCO2 BEND6 BICDL1 BID BLVRA BLVRB BRIX1 BRPF3 C19orf25 CAB39 CANX CARNMT1 CARS1 CBFA2T3 CBFB CCDC12 CCDC137 CCDC167 CD58 CDK17 CDK2 CFAP74 CLEC11A CLEC17A CLPTM1 COA6 COL5A1 COPB2 COQ5 CSF2RA CSGALNACT1 CSTF2 CTSK CTTNBP2 CUL3 CYRIB DAXX DCAF13 DDX10 DDX31 DDX6 DENND1C DET1 DGAT1 DNAJC2 DNAJC3 DPP3 E2F4 E2F6 ECSIT EHD4 ELMO1 EMC1 EMC8 ETHE1 ETS1 EVI5L FAM177B FARP1 FARSB FBXO31 FERMT3 FKBP5 FOXP2 FPGS GATAD2A GBA2 GBF1 GMEB1 GNB1 GNL3 GOLGA8B GORASP2 GPR137 GREM1 GTF2F1 GTPBP4 H2BC11 HAUS1 HAUS5 HCFC2 HCN1 HSPA1A HSPA1B HTR7 IL13RA1 IL21R INTS12 IPO7 IPPK IRAK3 IRF5 ITGAM ITGB2 JMJD4 KAT5 KATNA1 KATNIP LCOR LGALS3 LRPAP1 LRPPRC LSAMP LSG1 LTBP2 MAGI2 MAPK10 MECR METTL16 MMGT1 MRPL34 MSH6 MTHFD2 MYOF NBEAL2 NBPF3 NDUFAF4 NEK6 NETO1 NFATC2 NFKBIB NHSL1 NIFK NKAIN2 NKAIN3 NKAPD1 NOMO1 NOP56 NPRL2 NR3C1 NUP153 OPA3 OSTC P4HB PCYT1B PDCD11 PDE3B PEX10 PGAP6 PHAX PHB1 PICK1 PLAU PLCXD3 PLEK PLK2 PLPBP PMM2 PNP POFUT2 POLR1C POLR3B POLR3C PPIL1 PPM1G PPP1R14B PPP1R7 PPP2R5B PRDM11 PRICKLE3 PRKCE PRKN PSMA1 PSMD14 PTPRB PTPRE PUM3 PUS1 QPCTL QRICH2 QSOX2 RAB22A RAB39A RAB7A RAF1 RANGRF RBMS3 RCL1 REXO4 RFWD3 RFX2 RHBDF2 RMDN3 RNASE10 RNF185 ROR1 RPF1 RPF2 RPIA RPN2 RPS6KB2 RRP12 RRP15 RTF1 RUVBL1 SART3 SCIN SDF2L1 SDF4 SDR39U1 SEC16A SEC23B SEL1L3 SELENOS SETD5 SF3A3 SIRT7 SLC13A3 SLC16A1 SLC16A7 SLC25A13 SLC39A14 SLC52A2 SLC7A1 SMAD3 SMC3 SNCB SNRPC SPPL2A SQOR SSR2 SUPT16H SUSD1 SV2B SWI5 TAGAP TARS1 TBC1D2 TBC1D20 TGS1 TIMM9 TMC6 TMC8 TMEM87A TMX4 TNXB TOP3B TRAF3 TRAF7 TSEN54 TSHZ3 TUBGCP4 UBA2 USP53 UTP14A UTP4 VARS1 VCF1 VPS16 VPS37C ZBTB7B ZFP36L1 ZMYM2 ZNF121 ZNF22 ZNF317 ZNF324 ZNF473 ZNF512 ZNF525 ZNF787 ZNF79 ZNF804B ZUP1

Column: 41467_2023_37437_MOESM16_ESM.xlsx-c_APOE_geneOverlaps-Astro
Caption: patterns of shared dysregulated genes across cell types (Supplementary Fig. 5 and Supplementary Datasets **13**)  Supplementary Dataset 13
Genes (161): AADAT ACACB ACOT4 ACTR8 AGPAT1 AHNAK2 AKAP17A ANAPC15 ANKRD52 ANO6 APOBEC2 APOC1 ARHGAP26 ARL16 B2M BAHCC1 BOD1 BOLA1 C11orf71 C1QL2 C21orf58 C6orf120 CD276 CD302 CDPF1 CHRNA4 CKAP4 CLASP1 COA3 CPEB3 CRIP3 CTSB CXCL16 DDAH2 DDOST DHRS1 DORIP1 DPM3 DPP7 EDNRA EFEMP2 ELK3 EMILIN1 EMP3 EVA1B FAM3C FAM89B FBXL15 FBXL20 GBP2 GCK GPR146 GPR75-ASB3 GTF3C4 HLA-B HSPA13 IFIT5 IKBKG ISCU ISOC2 JAGN1 KCNC4 KIAA1586 KLHDC8B LRRC75B LSM3 LSM5 MAGEH1 MED19 METTL13 MGST1 MLF2 MRPL43 MRPL50 MRPL55 MRPS28 MSRB1 NAT14 NEDD9 NR2F2 OPRM1 ORAI3 P4HTM PAXX PBDC1 PDCD2 PEMT PHF5A PIGO PLPPR2 PNMA1 POLR2G PP2D1 PQBP1 PRRT3 PRSS23 PTBP1 PTTG1IP RAB5IF RDH14 REDIC1 RER1 RIOX2 RPL10 RTN3 S100A2 SAP18 SAYSD1 SEC14L1 SELENOK SFT2D3 SGSM3 SIGIRR SIGMAR1 SLC35A1 SLC35C1 SLC39A7 SLC66A1 SNAPIN SNRNP25 SNRPB SPAG7 SPCS3 SRI SSNA1 ST6GALNAC4 SYVN1 TADA3 TAGLN2 TCEAL8 TCF7 TEPSIN THEM6 THTPA TMED10 TMED2 TMED9 TMEM101 TMEM115 TMEM121 TMEM126B TMEM134 TMEM150A TMEM18 TMEM208 TMEM259 TNFRSF12A TP53I3 TPGS1 TRMT10C UBXN11 UNC119B USB1 VIM WRAP53 ZBTB24 ZDHHC18 ZNF408 ZNF454 ZNF513 ZNF746

Column: 41467_2023_37437_MOESM16_ESM.xlsx-e_TREM2vsCO_geneOverlaps-Oligo_OPC
Caption: patterns of shared dysregulated genes across cell types (Supplementary Fig. 5 and Supplementary Datasets **13**)  Supplementary Dataset 13
Genes (10): CCDC47 CD58 CIT DHX16 HMGXB3 MAP1LC3B2 NASP STAT6 UNC5A ZNF708

Column: 41467_2023_37437_MOESM16_ESM.xlsx-e_TREM2vsCO_geneOverlaps-Mic_Oligo
Caption: patterns of shared dysregulated genes across cell types (Supplementary Fig. 5 and Supplementary Datasets **13**)  Supplementary Dataset 13
Genes (5): AGGF1 ATP5MK EIF3G GPR108 ZFC3H1

Column: 41467_2023_37437_MOESM16_ESM.xlsx-e_TREM2vsCO_geneOverlaps-Astro_Oligo
Caption: patterns of shared dysregulated genes across cell types (Supplementary Fig. 5 and Supplementary Datasets **13**)  Supplementary Dataset 13
Genes (6): CHADL H2AC20 LCNL1 SATL1 SLC9A2 SRSF1

Column: 41467_2023_37437_MOESM16_ESM.xlsx-e_TREM2vsCO_geneOverlaps-OPC
Caption: patterns of shared dysregulated genes across cell types (Supplementary Fig. 5 and Supplementary Datasets **13**)  Supplementary Dataset 13
Genes (274): ABCC3 ABCC8 ACOX3 AEBP1 AEN AFF4 AFG3L2 AGFG2 AGT AIG1 AKAP12 ALDH1L1 ANKAR ANKRD36C ANKS1B ANO3 AP1S2 APBA2 APIP APOL2 ARHGEF28 ARL6IP5 ATF3 ATP10A ATP10B ATP1B3 ATP6V0B ATXN7L3B AZGP1 B4GAT1 BAIAP2 BCAT2 BCL2L1 BCL6 BEND6 BGN BMP8A BRD1 BRD4 C16orf95 C1QBP C1orf198 C2CD2 CACNA1E CAMK2D CAMTA1 CAPN2 CASTOR2 CAV1 CAV2 CBFB CCNQ CD81 CEP112 CHI3L1 CLEC16A CLU CNMD CNTNAP2 COG2 COL18A1 CSMD2 CSPG5 CSRNP1 DIP2C DISC1 DLEU7 DLG5 DNAJC5 DNER DSCAM DST DTNB ECE1 EHMT2 ELL2 ENO2 EPN2 ERBIN FADS1 FAM107A FANCC FBXO2 FBXO31 FCHSD2 FKBP5 FNDC3A GABRB2 GABRG3 GADD45B GALNS GALNT10 GBP2 GCDH GID4 GNA12 GRIK3 GSG1L GTF2IRD1 GYPC HCN3 HELZ2 HERC2 IGSF3 ING5 INHBA ITGA10 ITPKB KATNIP KCNH8 KCNJ11 KCNJ9 KDM2A KIF3A KIF5C KIF7 KLF13 LDHA LMOD1 LPP LRRC37A3 LYST MAD1L1 MAGI1 MAP2K3 MAP7D1 MARCHF3 MFSD2A MICALL2 MID2 MKLN1 MLANA MLIP MT1M MTDH MTHFD2 MTSS2 MYOT NAALADL2 NAPEPLD NAV1 NCALD NCDN NCKIPSD NCOA1 NDUFAB1 NFIC NIBAN2 NLGN3 NPAS2 NUAK1 OPCML OSBPL1A P4HA2 PAK2 PARVB PCDHB12 PDE4D PDGFRB PDK1 PDPN PFKFB3 PFKP PIEZO1 PIP4K2A PITPNC1 PITPNM2 PLEKHA5 PLIN3 PLPPR1 PMEPA1 POR PPARA PPIB PPP1R3B PPP2R2B PRKCB PRRC2B PRXL2A PSMB3 PTH1R PTPN13 PTPRD PVR PYGB QSOX2 RANBP6 RARRES2 RASD1 RASGEF1A RBFOX1 RCAN2 RCN1 RETREG1 RGS4 RHOU ROM1 RPGR RPTOR RRP36 RTN1 SCD5 SCG2 SCN1A SEC13 SEC14L2 SEMA7A SERPINF2 SETD2 SEZ6L SGK3 SH3GL3 SHISA9 SHROOM4 SLA SLC16A1 SLC1A3 SLC22A23 SLC24A2 SLC29A2 SLC35D2 SLC38A2 SLC39A11 SLC47A2 SLC6A12 SLC6A6 SLC8B1 SNED1 SOCS4 SORBS1 SORT1 SPAG1 SPARCL1 SPATA12 SPATA31H1 SPC25 SPECC1 SPOCK1 SRPX SSR4 STK32B STYXL1 SUSD4 SYNM TEP1 TIAM1 TIMP1 TK2 TMCC3 TMEM132B TPGS1 TRAP1 TSC22D1 TTBK1 TVP23A UBE2D2 UNC79 USP34 UST VARS1 VDAC1 VPS13C WDFY3 WDR73 XKR4 ZBTB16 ZBTB21 ZBTB46 ZDHHC14 ZMAT1 ZMAT4 ZNF217 ZNF35 ZNF696

Column: 41467_2023_37437_MOESM16_ESM.xlsx-e_TREM2vsCO_geneOverlaps-Oligo
Caption: patterns of shared dysregulated genes across cell types (Supplementary Fig. 5 and Supplementary Datasets **13**)  Supplementary Dataset 13
Genes (254): ABR ABTB3 ACOXL ACTR8 ADAMTS10 AGTPBP1 AIDA ANGPT1 ANKRD29 ANLN ARGLU1 ASB4 ATF7 ATF7IP ATM ATP6V1G2 AUNIP B3GALT2 B3GALT9 BAIAP3 BRDT BTN3A3 C21orf91 C8orf34 CALCOCO1 CALM2 CATSPERB CBX1 CCDC110 CCDC178 CCDC9 CCT4 CDC25C CDH12 CDH7 CDKL2 CFAP298 CHD3 CHD9 CHURC1 COL12A1 COL21A1 COL26A1 COL4A4 CPA6 CPNE4 CTAGE1 DCAF11 DCTN1 DHX34 DIAPH3 DNAH11 DRC10 DRP2 DYNLT2 EFCAB3 EFCAB7 EPB41L4A EVI2A FAHD2B FERMT3 FHAD1 FMO5 FRG1 FRMD5 FRMPD3 GDI2 GLUD2 GNB3 GNRHR GPATCH11 GPC3 GPN3 GRB14 H1-4 HEMK2 HP1BP3 HSPB8 HSPE1 HTR2C IDS IFI35 IGSF1 IL1RAPL2 INPP1 IRAK1BP1 JRKL KCNMB3 KIAA1586 KIAA2012 KLHL11 LACC1 LAMA1 LAMA3 LBHD1 LDHD LEKR1 LENG1 LEO1 LMTK1 LPL LRP2 LRRC63 LRRK1 MAGI3 MAMSTR MAP3K20 MAP7 MARCHF11 MARCOL MCOLN1 METTL18 MITD1 MRPL21 MRPL22 MRPL47 MRPL58 MRPS31 MRPS5 MSANTD3 MSH6 MT-ATP6 MT-CO1 MT-CO2 MT-CO3 MT-CYB MT-ND4 MTREX MYBPHL MYH3 MYO18B NDUFB2 NDUFC1 NETO1 NRDC NSDHL NXN OPRM1 PAOX PAXBP1 PCDHB2 PDE8A PGM5 PI15 PIK3C2G PLCG2 PLXDC1 PLXNB3 POGZ POPDC3 PPFIA4 PPM1G PRPF6 PRRG1 PSIP1 PSMC5 PTH2R PTK7 PTPRB PTPRO PTPRQ PWWP2A RAP1GAP2 RASSF4 RBIS RBM48 RBPJ RCN3 RENBP REXO4 RFC4 RIPOR2 RNASEH1 RNASEH2C RP1 RPL11 RPL13A RPL34 RPL38 RPLP2 RPS12 RPS15A RPS3A RSBN1L RSPH14 RSPO4 RYR1 SAP30 SEMA3A SETD4 SFR1 SH2D6 SIK3 SLC26A8 SLC26A9 SLC27A6 SLC29A1 SLC30A10 SLC35F2 SLC47A1 SMARCA5 SMDT1 SNRNP27 SNTG2 SPAG6 SPECC1L SPEG SPINK9 SPRYD7 SS18L2 ST3GAL5 STOX1 STX4 SURF1 TAF7 TARS3 TCERG1L TCF24 THAP9 THSD4 TIPE1 TK1 TLN1 TMEM140 TMEM177 TMEM242 TMEM278 TMPO TPR TPTE TRDN TRIM52 TSPOAP1 TSPYL2 TTC6 UBE2A USP47 USP48 VIPR1 VSIR VWA3B WASHC1 WDPCP ZBED8L ZBTB47 ZDHHC1 ZFP3 ZFP37 ZNF221 ZNF34 ZNF460 ZNF572 ZNF585B ZNF607

Column: 41467_2023_37437_MOESM16_ESM.xlsx-e_TREM2vsCO_geneOverlaps-EN
Caption: patterns of shared dysregulated genes across cell types (Supplementary Fig. 5 and Supplementary Datasets **13**)  Supplementary Dataset 13
Genes (115): ABCG1 ACACA ADCK5 ALDH5A1 ANKMY1 ATAT1 ATOH8 AZU1 B3GNT2 B9D1 BICDL2 BTRC C2orf68 CAPS CATSPERZ CBY1 CCDC78 CCER2 CCR10 CDS2 CHP1 CLDN15 COQ4 CTCF CYB5R3 DACT3 DGAT2 DRC1 DTX1 DUSP4 DYNC2LI1 EDIL3 EIF3CL EIF3L ENTPD5 ERVMER34-1 FBXW12 FCHSD1 FLYWCH2 FN3K GEMIN8 GREB1L GSTCD HBEGF IDNK IL17RB ITIH6 KCNH6 LARP4B LCN12 LDLRAP1 LIPE LRRC61 MAB21L3 MDGA1 MDM4 MOV10L1 MTOR MYO7A MYT1 NDUFB1 NHERF2 NLN NOL10 OPN4 ORC3 PABIR3 PALLD PALM2AKAP2 PCDHB14 PCYOX1L PDE10A PHKG1 PIK3C2B PLAG1 PNPLA5 PRDM5 PRR22 PSD2 PXN RABEPK RAD21L1 RBM3 RBMX2 RGN RHCE RHEX RPS5 SARS2 SCRT1 SEMA3F SLC25A36 SMIM10L2B SOBP SPATA21 SPPL2B SRGAP3 STAG1 TEKT5 TIGD5 TSSK3 TTC31 TUBB2B UPP1 WDR31 WNT2 XAB2 ZMIZ2 ZNF18 ZNF587 ZNF658 ZNF846 ZNF90 ZP3 ZYG11B

Column: 41467_2023_37437_MOESM16_ESM.xlsx-e_TREM2vsCO_geneOverlaps-Mic
Caption: patterns of shared dysregulated genes across cell types (Supplementary Fig. 5 and Supplementary Datasets **13**)  Supplementary Dataset 13
Genes (10): ALG11 B4GALNT3 CLDN12 FLT1 MYRFL PTPRG RAC1 RAVER2 SLC41A1 ZNF649

Column: 41467_2023_37437_MOESM33_ESM.xlsx-b_Downregulated-Unnamed_23
Caption: Supplementary Dataset 30
Genes (6): DLGAP1 NTNG1 PDE4D RBFOX1 SEMA6D TOX

Column: 41467_2023_37437_MOESM19_ESM.csv--Unnamed_95
Caption: TREM2, and ADAD groups compared to controls (Supplementary Fig. 5 and Supplementary Datasets 15, **16**)  Supplementary Dataset 16
Genes (14): AHNAK2 COPS3 EFEMP2 HSPA1B ITPA LGALS3 MPDU1 NLRP1 ORAI3 PTPRB RHBDF2 SON TCF7 TIAL1

Column: 41467_2023_37437_MOESM18_ESM.xlsx-a_Astro_geneOverlaps-ADADvsCO_ADADvssAD_APOE
Caption: sAD, TREM2, and ADAD groups compared to controls (Supplementary Fig. 5 and Supplementary Datasets **15**)  Supplementary Dataset 15
Genes (12): AHNAK2 AKAP17A DHRS1 EFEMP2 LRRC75B ORAI3 PRSS23 SPAG7 TCF7 TMEM134 UBXN11 ZBTB24

Column: 41467_2023_37437_MOESM18_ESM.xlsx-a_Astro_geneOverlaps-ADADvssAD_APOE
Caption: sAD, TREM2, and ADAD groups compared to controls (Supplementary Fig. 5 and Supplementary Datasets **15**)  Supplementary Dataset 15
Genes (40): ACACB ANAPC15 APOBEC2 ARL16 C21orf58 CLASP1 CRIP3 DDAH2 DDOST FUCA2 GPR146 GPR75-ASB3 KDELR1 MAP1S MED19 P4HTM PDCD2 PP2D1 PRRT3 REDIC1 RPS6KL1 RTN3 SDHAF1 SEC14L1 SHISA9 SIGMAR1 SLC39A1 SLC39A7 SLC66A1 SSR3 THEM6 TMED10 TMEM150A TMEM18 TMEM208 TP53I3 UQCC4 VIM ZNF454 ZNF513

Column: 41467_2023_37437_MOESM18_ESM.xlsx-a_Astro_geneOverlaps-ADADvsCO_TREM2vsCO
Caption: sAD, TREM2, and ADAD groups compared to controls (Supplementary Fig. 5 and Supplementary Datasets **15**)  Supplementary Dataset 15
Genes (6): LCNL1 MYL5 NDNF RPS18 RPS27 TP53I11
